Paper: PMC10868167
Gene lists read by software from the paper's tables and supplementary files (Rummagene). Names were converted to human gene symbols, whatever the organism studied; row order is not kept.

Column: mra.00949-23.nxml-TABLE_1-Strain
Genes (6): KRT1, KRT10, KRT4, KRT5, KRT7, KRT9
